Gene lists read by software from the paper's tables and supplementary files (Rummagene). Names were converted to human gene symbols, whatever the organism studied; row order is not kept.

Genes (97): E2F1, TGFB1, SLX4, HNRNPD, UCP1, TINF2, RHOT1, BCL2L1, TP53BP1, GADD45B, ABL1, ATP5ME, AIP, RB1, TERF2, TIMM22, CDK2, ID1, ACD, MFN1, NOX4, OPA1, FIS1, SP1, UCP2, SIRT6, NUCLEOLIN, RAD50, ALDH1A3, RAPGEF1, SERPINB2, CDKN1A, RAD17, TSC1, FEN1, PLK1, ERCC1, XRCC6, ATP5MG, GADD45A, NRF1, PCNA, MFN2, PARP1, RHOT2, AKT1, NBN, XRCC5, UCP3, PTEN, CDKN1B, IGF1R, GAR1, TPP1, BNIP3, RAP1A, IL1A, SIRT1, RIF1, IGF1, ATP5PO, CDKN2A, POT1, NFATC2, ATM, RELA, TSPO, SMAD3, CHEK2, SIRT2, FOXO1, TOMM20, AIFM2, TSC2, TNKS2, ERCC4, BAK1, TERF1, PINX1, ATR, H2AX, UXT, KRAS, MTOR, CDKN1C, GSK3B, SART1, BID, MYC, COX10, TIMM10B, TERT, COX18, HAT1, RPA2, CHEK1, NFATC1
Column: Table_2.xlsx-Raw_counts-Unnamed_1; Table_2.xlsx-POS-HK_gene_normalized_counts-Unnamed_1; Table_1.xlsx-Raw_counts-Unnamed_1; Table_1.xlsx-POS-HK_gene_normalized_counts-Unnamed_1
Caption: replication and maintenance, and cellular senescence pathways were included in the custom code sets (**Supplementary Table 2**)  Determined genes with raw and normalized counts based on Nano String analysis for non-smokers, smokers, and COPD comparisons  Click here for additional data file

Genes (25): NFATC1, UXT, IGF1R, FIS1, HNRNPD, AIFM2, ATP5PO, CDKN1B, AIP, ERCC1, NFATC2, AKT1, TIMM10B, RAPGEF1, RELA, CDK2, SP1, ID1, COX10, GADD45B, TGFB1, RAP1A, IGF1, RAD50, GSK3B
Column: fphar-11-584637.nxml--List_of_genes_that_were_found_to_be_increased_in_young_IPF_compared_to_young_non-smokers
Caption: genes were altered in comparisons between old COPD vs. old IPF as shown in **Table 5**  Altered genes in comparisons between old COPD and old IPF subjectsGenesATP5LCDKN1BCDKN1CGADD45BSIRT2TSC2

Genes (13): FEN1, PARP1, BAK1, IGF1R, CDK2, ALDH1A3, PCNA, ERCC1, RPA2, TERF2, AIFM2, FOXO1, ID1
Column: fphar-11-584637.nxml--List_of_genes_that_were_found_to_be_increased_in_old_IPF_compared_to_old_non-smokers
Caption: genes were altered in comparisons between old COPD vs. old IPF as shown in **Table 5**  Altered genes in comparisons between old COPD and old IPF subjectsGenesATP5LCDKN1BCDKN1CGADD45BSIRT2TSC2

Genes (16): SP1, TNKS2, CDK2, AIP, FIS1, ALDH1A3, NOX4, IGF1, ERCC1, COX10, ID1, RHOT2, RAD50, GADD45B, UCP3, ATP5PO
Column: fphar-11-584637.nxml--List_of_genes_that_were_found_to_be_increased_in_young_IPF_compared_to_young_COPD
Caption: genes were altered in comparisons between old COPD vs. old IPF as shown in **Table 5**  Altered genes in comparisons between old COPD and old IPF subjectsGenesATP5LCDKN1BCDKN1CGADD45BSIRT2TSC2

Genes (6): TSC2, ATP5MG, CDKN1C, GADD45B, SIRT2, CDKN1B
Column: fphar-11-584637.nxml--List_of_genes_that_were_found_to_be_decreased_in_old_IPF_compared_to_old_COPD
Caption: genes were altered in comparisons between old COPD vs. old IPF as shown in **Table 5**  Altered genes in comparisons between old COPD and old IPF subjectsGenesATP5LCDKN1BCDKN1CGADD45BSIRT2TSC2

Paper: PMC7510459
